Paper: PMC13534973
Source: Rummagene, which extracts columns of genes from supplementary tables. Genes are given as human symbols even where the study used another organism, and not in the table's order.

Column: JGM-28-e70111-s003.xlsx-Table_S2-Unnamed_10; JGM-28-e70111-s003.xlsx-Table_S2-Unnamed_11
Genes (186): ABAT ACAA1 ACAA2 ACACB ACADVL ACAT1 ACLY ACOX2 ACSF3 ACSL1 ACSM1 ACSM3 ADSL AK1 AK2 ALDH18A1 ALDH1A1 ALDH1A2 ALDH2 ALDH7A1 ALDH8A1 ALDOB ALG9 ALPL AMACR AMT ASL ASNS ASPDH ATP6V1A ATP6V1C1 BCKDHA BDH1 BLVRA BPGM CANT1 CBS CNDP1 CNDP2 COMT COQ6 COX6B1 COXFA4L2 CPT1B CPT2 CSAD CTPS1 CYC1 CYP21A2 CYP2C8 CYP2E1 CYP4F2 CYP51A1 DAD1 DBH DCK DDOST DHODH DHRS4 DHRS4L2 DTYMK ENO3 ENOSF1 EPHX1 EPHX2 FAH FBP1 FGGY FTCD FTH1 FTL FUCA1 FUCA2 FXN GALM GGT1 GGT5 GLDC GLO1 GLS2 GLYCTK GPHN GPX1 GPX7 GRHPR GSR GSTA4 GSTM1 GSTM2 GSTZ1 HADH HAL HEXA HKDC1 HMGCL HPD HPGD HSD17B12 HSD17B3 HSD17B4 HSD17B7 HYI IDH3A IDO2 INMT KHK KMO KYNU LANCL1 LBR LDHB MAN1C1 MAN2A2 MAN2C1 ME1 MGAT2 MGST1 MGST3 MIF MMAB MTHFD1 MTHFD2L MTHFS NADK NADSYN1 NDUFA10 NDUFA11 NDUFA13 NDUFA5 NDUFA6 NDUFA8 NDUFA9 NDUFB1 NDUFB2 NDUFB6 NDUFB7 NDUFB8 NDUFB9 NDUFC2 NDUFS5 NDUFS6 NDUFS7 NDUFV2 NEU1 NIT2 NME2 NQO1 NT5C2 NUDT2 OGDH PCCA PDXP PGAM1 PGP PHGDH PLA2G4B PMM2 PPT1 PSPH PTGDS PTGR2 RDH5 RPIA RPN1 RPN2 RRM1 SC5D SCD SCP2 SDHA SDS SHMT1 SLC27A5 SORD SQLE ST3GAL3 STT3B TALDO1 TK1 TK2 TXNDC12 UGP2 UGT2B11 UPB1 UQCRB VKORC1

Column: JGM-28-e70111-s003.xlsx-Table_S3-Unnamed_10
Genes (338): AADAT ABAT ACAA2 ACACB ACADVL ACAT1 ACKR2 ACLY ACOX2 ACSBG1 ACSF3 ACSL1 ACSM1 ACSM2A ACSM3 ACSM5 ADCK2 ADH1B ADH4 ADORA2A AFMID AGXT AGXT2 AK2 AKAP3 AKR1B1 AKR1B10 AKR1B15 AKR1D1 AKR7L ALDH1A2 ALDH1L1 ALDH2 ALDH3A1 ALDH7A1 ALDH8A1 ALDOA ALDOB ALG9 ALPL AMACR AMT ANKRD2 ANTXRL AQP9 ASCL1 ASIC5 ASL ASNS ASPDH ASS1 ATP6V1A ATP6V1C1 AZIN2 B3GNT8 BCKDHA BDH1 BHMT BLVRA BPGM BRICD5 BTF3L4 C4A C4B CANT1 CBS CCDC127 CCDC190 CCT6A CD8B CDH12 CENPU CEP44 CHKB CHRNA2 CIB2 CKLF CKLF-CMTM1 CNDP1 CNDP2 COA1 COMT COQ6 COX4I2 COX6A1 COX6B1 COX7B2 COXFA4L2 CP CPS1 CPT1B CPT2 CREB3L2 CRHR2 CSAD CSK CTPS1 CYC1 CYP1A2 CYP21A2 CYP26A1 CYP2A7 CYP2C19 CYP2D6 CYP2E1 CYP39A1 CYP3A4 CYP3A43 CYP4F2 CYP51A1 CYP8B1 DAD1 DBH DCK DCSTAMP DDOST DHODH DHRS4 DHRS4L2 DLG4 DMGDH DNAH8 DPYS ECHDC2 ELOVL2 EMILIN1 ENO3 ENOSF1 EPHX1 EPHX2 EPS8L2 ERBB4 ETV2 EXOSC5 FAH FAM161B FAM170A FBP1 FGGY FOXN4 FTCD FTH1 FUBP3 FUCA1 FUCA2 FXN GALM GGT1 GGT5 GLDC GLO1 GLS2 GLYCTK GNB1 GPT GPX1 GPX7 GRHPR GSR GSTA4 GSTM2 GSTM4 GSTT2B GUSB HADH HAL HAO2 HIF1AN HKDC1 HMCN2 HMGCL HOGA1 HPD HPGD HSD17B12 HSD17B2 HSD17B3 HSD17B4 HSD17B7 HYI ID1 IDH3A IDO2 INMT IQUB KCTD14 KDM4A KHK KIF24 KRABD1 KTI12 KYNU LDHB LMO3 LRFN4 LRP1B LRRC75B LRRD1 MACF1 MAN1C1 MAN2A2 ME1 MGAT2 MGST1 MGST3 MIF MOB1B MORN5 MRPL36 MTCL1 MTHFD1 MTHFS NADK NADSYN1 NAT2 NBPF3 NDUFA10 NDUFA11 NDUFA13 NDUFA5 NDUFA6 NDUFA8 NDUFA9 NDUFB2 NDUFB6 NDUFB8 NDUFB9 NDUFC2 NDUFC2-KCTD14 NDUFS5 NDUFS6 NDUFS7 NDUFV2 NEU1 NEU4 NIT2 NME1-NME2 NME2 NT5C2 NUDT2 OGDH OGDHL PAH PC PCCA PDXP PGAM1 PGP PHACTR2 PHGDH PKNOX1 PLA2G2A PLET1 PMM2 PPP1R16A PPT1 PRKACG PSPH PTGDS PTGR2 PTS RAB3B RAB7A RABL6 RDH16 RDH5 RIMS2 RPIA RPL36AL RPN1 RRM1 RRM2 RRP12 SC5D SCART1 SCD SCP2 SDHA SDS SDSL SH3BP1 SHISAL2A SHMT1 SLC25A27 SLC27A5 SLC44A4 SNRPD3 SORD SPATC1L SQLE SRGAP2 ST20-MTHFS ST3GAL3 STAC3 STT3B SULT1E1 SYCE1 TALDO1 TAT TATDN1 TDO2 TECTA THUMPD1 TK1 TK2 TMED4 TMEM186 TNFAIP8 TNXB TSSK6 TTLL11 TUT4 TXNDC12 TXNRD2 UGP2 UGT1A1 UGT1A10 UGT1A3 UGT1A4 UGT1A5 UGT1A6 UGT1A7 UGT1A8 UGT1A9 UGT2A3 UGT2B11 UGT2B7 UPB1 UQCR11 UQCRB UROC1 VKORC1 VMAC WASHC2A YJEFN3 ZBTB25 ZNF19 ZNF697

Column: JGM-28-e70111-s003.xlsx-Table_S4-Unnamed_10; JGM-28-e70111-s003.xlsx-Table_S4-Unnamed_11
Genes (64): ACAA1 ACADVL ACAT1 ACY1 ADH1B ADH4 AK1 AKR1D1 ALDH1A1 ALDH2 ALDH3A1 ALDOB ASL BPGM CNDP1 COMT CP DDOST DTYMK ENO3 FAH FBP1 FH FTCD FTL GLO1 GPT GPX7 GRHPR GSR GSTM1 GSTT2B GSTZ1 HADH KYNU LANCL1 LDHB MAN1C1 MGAT2 MIF MMAB MTHFD1 MTHFS NADK NEU1 NIT2 NME2 NQO1 NT5C2 NUDT2 PGP PKLR PLA2G2A PMM2 PPT1 PTGDS RPIA RPN1 RRM1 SHMT1 SORD TALDO1 TXNDC12 UGT1A6

Column: JGM-28-e70111-s003.xlsx-Table_S10-Table_S10_Metabolism-related_DEGs
Genes (261): AADAT ABAT ACAA1 ACAA2 ACACB ACADL ACADVL ACAT1 ACLY ACOX2 ACSF3 ACSL1 ACSL4 ACSM1 ACSM2A ACSM2B ACSM3 ACSM5 ACY1 ADH1B ADH4 ADSL AGXT AGXT2 AK1 AK2 AKR1B10 AKR1D1 AKR7L ALDH18A1 ALDH1A1 ALDH1A2 ALDH1L1 ALDH2 ALDH3A1 ALDH7A1 ALDH8A1 ALDOA ALDOB ALG9 ALPL AMACR AMT ASL ASNS ASPDH ASS1 ATP6V0C ATP6V1A ATP6V1C1 ATP6V1F BCKDHA BDH1 BHMT BLVRA BPGM CANT1 CBS CNDP1 CNDP2 COMT COQ6 COX4I2 COX6A1 COX6B1 COX7B2 COXFA4L2 CP CPS1 CPT1B CPT2 CSAD CTPS1 CYC1 CYP1A2 CYP21A2 CYP26A1 CYP2A6 CYP2A7 CYP2B6 CYP2C19 CYP2C8 CYP2C9 CYP2E1 CYP39A1 CYP3A4 CYP3A5 CYP4F2 CYP51A1 CYP7A1 CYP8B1 DAD1 DBH DCK DDOST DHODH DHRS4 DHRS4L2 DPYS DTYMK ELOVL2 ENO3 ENOSF1 EPHX1 EPHX2 FAH FBP1 FGGY FH FTCD FTH1 FTL FUCA1 FUCA2 FXN G6PD GALM GCSH GGT1 GGT5 GLDC GLO1 GLS2 GLYCTK GPHN GPT GPX1 GPX7 GRHPR GSR GSTA4 GSTM1 GSTM2 GSTT2B GSTZ1 HADH HAL HAO2 HEXA HKDC1 HMGCL HOGA1 HPD HPGD HPRT1 HSD11B1 HSD17B12 HSD17B2 HSD17B3 HSD17B4 HSD17B7 HYI IDH3A IDO2 INMT KHK KMO KYNU LANCL1 LBR LDHB MAN1C1 MAN2A2 MAN2C1 ME1 MGAT2 MGST1 MGST3 MIF MMAB MTHFD1 MTHFD2L MTHFS NADK NADSYN1 NAT2 NDUFA1 NDUFA10 NDUFA11 NDUFA13 NDUFA5 NDUFA6 NDUFA8 NDUFA9 NDUFB1 NDUFB11 NDUFB2 NDUFB6 NDUFB7 NDUFB8 NDUFB9 NDUFC2 NDUFS5 NDUFS6 NDUFS7 NDUFV2 NEU1 NEU4 NIT2 NME1-NME2 NQO1 NSDHL NT5C2 NUDT2 OGDH OGDHL PAH PC PCCA PCK1 PDXP PGAM1 PGP PHGDH PKLR PLA2G2A PLA2G4B PMM2 PPT1 PSPH PTGDS PTGR2 PTS RDH16 RDH5 RPIA RPN1 RPN2 RRM1 RRM2 SC5D SCD SCP2 SDHA SDS SHMT1 SLC27A5 SMS SORD SQLE ST3GAL3 STT3B SULT1E1 TALDO1 TAT TDO2 TK1 TK2 TXNDC12 UGP2 UGT1A1 UGT1A3 UGT1A4 UGT1A6 UGT2B11 UGT2B4 UPB1 UQCR11 UQCRB UROC1 VKORC1

Column: JGM-28-e70111-s003.xlsx-Table_S10-Unnamed_1
Genes (260): AADAT ABAT ACAA1 ACAA2 ACACB ACADL ACADVL ACAT1 ACLY ACOX2 ACSF3 ACSL1 ACSL4 ACSM1 ACSM2A ACSM2B ACSM3 ACSM5 ACY1 ADH1B ADH4 ADSL AGXT AGXT2 AK1 AK2 AKR1B10 AKR1D1 AKR7L ALDH18A1 ALDH1A1 ALDH1A2 ALDH1L1 ALDH2 ALDH3A1 ALDH7A1 ALDH8A1 ALDOA ALDOB ALG9 ALPL AMACR AMT ASL ASNS ASPDH ASS1 ATP6V0C ATP6V1A ATP6V1C1 ATP6V1F BCKDHA BDH1 BHMT BLVRA BPGM CANT1 CBS CNDP1 CNDP2 COMT COQ6 COX4I2 COX6A1 COX6B1 COX7B2 COXFA4L2 CP CPS1 CPT1B CPT2 CSAD CTPS1 CYC1 CYP1A2 CYP21A2 CYP26A1 CYP2A6 CYP2A7 CYP2B6 CYP2C19 CYP2C8 CYP2C9 CYP2E1 CYP39A1 CYP3A4 CYP3A5 CYP4F2 CYP51A1 CYP7A1 CYP8B1 DAD1 DBH DCK DDOST DHODH DHRS4 DHRS4L2 DPYS DTYMK ELOVL2 ENO3 ENOSF1 EPHX1 EPHX2 FAH FBP1 FGGY FH FTCD FTH1 FTL FUCA1 FUCA2 FXN G6PD GALM GCSH GGT1 GGT5 GLDC GLO1 GLS2 GLYCTK GPHN GPT GPX1 GPX7 GRHPR GSR GSTA4 GSTM1 GSTM2 GSTT2B GSTZ1 HADH HAL HAO2 HEXA HKDC1 HMGCL HOGA1 HPD HPGD HPRT1 HSD11B1 HSD17B12 HSD17B2 HSD17B3 HSD17B4 HSD17B7 HYI IDH3A IDO2 INMT KHK KMO KYNU LANCL1 LBR LDHB MAN1C1 MAN2A2 MAN2C1 ME1 MGAT2 MGST1 MGST3 MIF MMAB MTHFD1 MTHFD2L MTHFS NADK NADSYN1 NAT2 NDUFA1 NDUFA10 NDUFA11 NDUFA13 NDUFA5 NDUFA6 NDUFA8 NDUFA9 NDUFB1 NDUFB11 NDUFB2 NDUFB6 NDUFB7 NDUFB8 NDUFB9 NDUFC2 NDUFS5 NDUFS6 NDUFS7 NDUFV2 NEU1 NEU4 NIT2 NME2 NQO1 NSDHL NT5C2 NUDT2 OGDH OGDHL PAH PC PCCA PCK1 PDXP PGAM1 PGP PHGDH PKLR PLA2G2A PLA2G4B PMM2 PPT1 PSPH PTGDS PTGR2 PTS RDH16 RDH5 RPIA RPN1 RPN2 RRM1 RRM2 SC5D SCD SCP2 SDHA SDS SHMT1 SLC27A5 SMS SORD SQLE ST3GAL3 STT3B SULT1E1 TALDO1 TAT TDO2 TK1 TK2 TXNDC12 UGP2 UGT1A4 UGT1A6 UGT1A8 UGT2B11 UGT2B4 UPB1 UQCR11 UQCRB UROC1 VKORC1

Column: JGM-28-e70111-s003.xlsx-Table_S11-Unnamed_21; JGM-28-e70111-s003.xlsx-Table_S12-Unnamed_22
Genes (18): ACSM3 AKR1D1 COX6A1 COX7B2 DDOST DPYS FBP1 GGT1 GPX1 GSTA4 GSTM2 IDH3A NADSYN1 NIT2 SDHA STT3B TK1 UGT2B11

Column: JGM-28-e70111-s003.xlsx-Table_S16-Table_S16_Correction_of_eQTL; JGM-28-e70111-s003.xlsx-Table_S16-Unnamed_1; JGM-28-e70111-s003.xlsx-Table_S16-Unnamed_22
Genes (14): ACSM3 DDOST FBP1 GGT1 GPX1 GSTA4 GSTM2 IDH3A NADSYN1 NIT2 SDHA STT3B TK1 UGT2B11

Column: JGM-28-e70111-s003.xlsx-Table_S17-Unnamed_26
Genes (232): AADAT ABAT ACAA2 ACACB ACADVL ACAT1 ACLY ACOX2 ACSBG1 ACSF3 ACSL1 ACSM1 ACSM2A ACSM3 ACSM5 ADCK2 ADH1B ADH4 ADSL AFMID AGXT AGXT2 AKR1B10 AKR1D1 AKR7L ALDH18A1 ALDH1A1 ALDH1A2 ALDH1L1 ALDH2 ALDH3A1 ALDH7A1 ALDOA ALDOB ALG9 ALPL AMACR AMT ANKRD2 AQP9 ASCL1 ASIC5 ASL ASPDH ASS1 ATP6V1A ATP6V1C1 B3GNT8 BCKDHA BDH1 BHMT BLVRA BPGM BRICD5 CANT1 CBS CCT6A CIB2 CKLF CNDP1 CNDP2 COMT COQ6 COX4I2 COX7B2 COXFA4L2 CP CPSF2 CPT1B CPT2 CREB3L2 CSAD CTPS1 CYC1 CYP1A2 CYP21A2 CYP26A1 CYP2C19 CYP2D6 CYP2E1 CYP39A1 CYP4F2 CYP51A1 CYP8B1 DAD1 DBH DCK DCSTAMP DDOST DHODH DHRS4 DHRS4L2 DLG4 DPYS ELOVL2 EMILIN1 ENO3 ENOSF1 EPHX1 EPHX2 FAH FAM170A FBP1 FGGY FTCD FTH1 FUCA1 FXN GALM GGT1 GGT5 GLDC GLO1 GLS2 GPT GPX1 GPX7 GRHPR GSR GSTA4 GSTM2 GSTT2B HADH HAL HAO2 HKDC1 HMGCL HOGA1 HPD HPGD HSD17B12 HSD17B2 HSD17B3 HSD17B4 HYI IDH3A IDO2 INMT KHK KYNU LANCL1 LDHB LMO3 LRRC75B MAN1C1 MAN2A2 ME1 MGST1 MGST3 MIF MMAB MTHFD1 MTHFS NADK NADSYN1 NAT2 NDUFA10 NDUFA11 NDUFA13 NDUFA5 NDUFA6 NDUFA9 NDUFB6 NDUFB8 NDUFC2 NDUFS5 NDUFS6 NDUFS7 NDUFV2 NEU1 NEU4 NIT2 NME2 NT5C2 NUDT2 OGDH OGDHL PAH PC PCCA PDXP PGAM1 PGP PHGDH PLA2G2A PLET1 PMM2 PPP1R16A PPT1 PTGDS PTGR2 PTS RDH16 RDH5 RPIA RPL36AL RPN1 RRM1 SCD SCP2 SDHA SDS SDSL SHMT1 SLC27A5 SORD SQLE ST3GAL3 SULT1E1 SYCE1 TALDO1 TAT TATDN1 THUMPD1 TK1 TK2 TMEM186 TNXB TSSK6 TXNDC12 UGP2 UGT1A10 UGT1A5 UGT1A6 UGT2B7 UQCR11 UQCRB UROC1 VKORC1 VMAC YJEFN3 ZNF740

Column: JGM-28-e70111-s003.xlsx-Table_S17-Unnamed_45
Genes (221): AADAT ABAT ACAA2 ACACB ACADVL ACAT1 ACLY ACOX2 ACSF3 ACSL1 ACSM1 ACSM2A ACSM3 ACSM5 ADH1B ADH4 ADSL AGXT AGXT2 AK2 AKR1B10 AKR1D1 AKR7L ALDH18A1 ALDH1A1 ALDH1A2 ALDH1L1 ALDH2 ALDH3A1 ALDH7A1 ALDH8A1 ALDOA ALDOB ALG9 ALPL AMACR AMT ASL ASNS ASPDH ASS1 ATP6V1A ATP6V1C1 BCKDHA BDH1 BHMT BLVRA BPGM CANT1 CBS CNDP1 CNDP2 COMT COQ6 COX4I2 COX6A1 COX6B1 COX7B2 COXFA4L2 CP CPS1 CPT1B CPT2 CSAD CTPS1 CYC1 CYP1A2 CYP21A2 CYP26A1 CYP2A7 CYP2C19 CYP2E1 CYP39A1 CYP3A4 CYP4F2 CYP51A1 CYP8B1 DAD1 DBH DCK DDOST DHODH DHRS4 DHRS4L2 DPYS ELOVL2 ENO3 ENOSF1 EPHX1 EPHX2 FAH FBP1 FGGY FTCD FTH1 FUCA1 FUCA2 FXN GALM GGT1 GGT5 GLDC GLO1 GLS2 GLYCTK GPT GPX1 GPX7 GRHPR GSR GSTA4 GSTM2 GSTT2B HADH HAL HAO2 HKDC1 HMGCL HOGA1 HPD HPGD HSD17B12 HSD17B2 HSD17B3 HSD17B4 HSD17B7 HYI IDH3A IDO2 INMT KHK KYNU LANCL1 LDHB MAN1C1 MAN2A2 ME1 MGAT2 MGST1 MGST3 MIF MMAB MTHFD1 MTHFS NADK NADSYN1 NAT2 NDUFA10 NDUFA11 NDUFA13 NDUFA5 NDUFA6 NDUFA8 NDUFA9 NDUFB1 NDUFB2 NDUFB6 NDUFB8 NDUFB9 NDUFC2 NDUFS5 NDUFS6 NDUFS7 NDUFV2 NEU1 NEU4 NIT2 NME1-NME2 NT5C2 NUDT2 OGDH OGDHL PAH PC PCCA PDXP PGAM1 PGP PHGDH PLA2G2A PMM2 PPT1 PSPH PTGDS PTGR2 PTS RDH16 RDH5 RPIA RPN1 RRM1 RRM2 SC5D SCD SCP2 SDHA SDS SHMT1 SLC27A5 SORD SQLE ST3GAL3 STT3B SULT1E1 TALDO1 TAT TDO2 TK1 TK2 TXNDC12 UGP2 UGT1A1 UGT1A3 UGT1A4 UGT1A6 UGT2B11 UPB1 UQCR11 UQCRB UROC1 VKORC1
